Paper: PMC7131892 (part 131 of 222)
Gene lists read by software from the paper's tables and supplementary files (Rummagene). Names were converted to human gene symbols, whatever the organism studied; row order is not kept.

Column: NIHMS1554664-supplement-Sup_DataSet_4.xlsx-GO_AD_AB-Unnamed_57
Genes (99): ADAM15, ADRA1B, AKR1C1, AMBRA1, ANKFY1, APOE, ARRB2, ASPN, ATF2, BAG1, BFSP2, BMP7, CACUL1, CASS4, CEP170B, CLDN7, CMKLR1, CNTNAP1, CNTNAP2, COG7, COX7A1, CPSF4, CSNK1G2, DDX5, DHODH, DIPK2A, DMC1, DRG2, EDN1, EHD4, EIF4H, ENG, EZH2, FOXH1, GDF5, GPHRA, GRIN2D, GTPBP3, HMGN1, HSPA2, IKBKB, IQGAP1, ITGAV, KEL, KIF15, KIF5B, KLHL17, KPNB1, LRFN3, LRTM2, MBOAT7, MCOLN2, MDH1B, MMP14, MTRF1L, NCALD, NDUFV3, NEIL1, NFKBIA, NIM1K, NME1, NPY2R, OTUB1, P2RX6, PAWR, PIAS2, PIKFYVE, PPARGC1A, PPM1A, PRMT6, PTPN22, PTPRC, RAB1A, RACGAP1, RAG1, RIOK3, RPA1, RWDD3, SERPINF1, SLC17A7, SLC25A23, SNAPIN, SORT1, SQSTM1, SRF, STX7, TAF7, TARS1, TECR, THBS1, TIAM1, TLR6, TP73, TRIM50, TRIP11, UBXN2B, UNC13B, ZFPM2, ZNF217

Column: NIHMS1554664-supplement-Sup_DataSet_4.xlsx-GO_AD_AB-Unnamed_58
Genes (96): ABAT, AMDHD1, APEX1, ASAP3, AXIN1, BLOC1S5, BRMS1, CANX, CBFA2T2, CCL19, CCNB1IP1, CD40, CHMP3, CKS1B, COBL, COPG1, COX11, DDX5, DPYD, EFTUD2, EIF4G2, ENG, EPHA4, ERN1, ERN2, ESYT3, FASLG, FBXW7, FGG, FOSB, FTO, GATA3, GDF15, GPR35, GPX1, GRIN2D, H3-3B, HEG1, HOMER2, HOOK1, IL12RB2, IWS1, JAG1, JAK3, KCNA2, KDM4B, KIF15, KIT, KLHL22, KRT9, LAMP1, LUC7L3, LYN, LYST, MAP1A, MAP3K3, MRPL18, MTAP, MYH11, NDEL1, NDUFAF2, NDUFS4, NME2, NQO1, NSG1, NSUN5, PDE4D, PLD2, PPIF, PSEN1, PUM1, RANBP2, RAPGEF3, RARS1, RASAL3, S100A8, SEC31A, SETX, SLC24A2, SMAD4, SMAD6, SMC6, SNRPE, STYXL1, SUN2, TCIRG1, TJP1, TP53, TWIST1, UBASH3B, USO1, VANGL2, XBP1, XRCC5, ZMYND8, ZP3

Column: NIHMS1554664-supplement-Sup_DataSet_4.xlsx-GO_AD_AB-Unnamed_59
Genes (96): ABRAXAS2, ADH7, AKAP9, AKR1C3, AP2A1, AP2A2, APOBEC1, APP, ARF4, BCAS3, BIN3, BLOC1S3, BMP7, BMPR1A, CACNA1D, CACNG7, CCR8, CD63, CHRNA3, CLNK, CYLD, CYP1A1, DNAL4, DNM2, DNMT3L, DVL1, EEF1D, EFNB3, EFTUD2, EIF3A, ELL3, ELP3, EMILIN1, FERMT1, FGA, FSCN3, GBA1, GGT5, GTF3C2, HIF1A, HMGB1, HSP90AA1, JUND, KIF7, KLHL41, KRT20, LATS1, LMTK1, MET, MFN2, MIS18BP1, MRPL2, MTARC1, NDUFS4, NFS1, NSG2, PABPN1, PDE12, PINK1, PLK1, PON3, PRKDC, PTGIS, RAB29, RAB34, RACGAP1, RANGAP1, REC8, RGS9, RPL6, RUNX1T1, RUVBL2, SEC24B, SLC44A2, SMAD7, SOD1, SOX11, SRPK2, STX6, TBL1XR1, TERF2, THOC7, TNFAIP3, TNNC1, TRDMT1, TRIP4, TYK2, UBQLN1, UBXN2A, UCHL1, UQCRQ, VPS54, WDFY3, WNT4, WNT5B, XIRP2

Column: NIHMS1554664-supplement-Sup_DataSet_4.xlsx-GO_AD_AB-Unnamed_60
Genes (92): ACADSB, AJUBA, ALOX15, APOE, BCL7B, BMP10, C1QBP, C9orf72, CACNA1S, CACNA2D3, CBLC, CD300A, CD55, CHMP1A, CHMP7, CIITA, CSNK1D, CSNK2A1, CXCR2, CYP1A2, CYP3A5, DAND5, DARS1, DDX1, DDX6, EPHB2, FBN2, FGB, FGF8, FOXP1, FRG1, FRMD5, FTSJ3, GATA3, GCC2, GGT1, GNAZ, GPNMB, GPR35, GSTP1, HAVCR2, HDAC2, HSPA8, JAK3, KCNN1, KIF7, KMO, LHX8, LHX9, MAEL, MAP1A, MAP3K7, MAPK14, NDUFB6, NRBP2, NRIP1, NUP93, OPA1, OSTM1, PCK1, PCNA, PPP1R13L, PSEN1, RAB14, RAB5B, RAB6A, REC8, RGCC, RGS14, RIC1, RIPK2, RPLP0, RRAGA, SEMA5A, SLC8A3, SLU7, SQSTM1, SRP54, TAPBPL, THUMPD3, TLR5, TM9SF4, TOPBP1, TRIB3, TRIM32, TUBG1, UBE2N, UQCRQ, VPS13A, VPS33B, WDR5, WFS1

Column: NIHMS1554664-supplement-Sup_DataSet_4.xlsx-GO_AD_AB-Unnamed_61
Genes (91): ACOD1, ADCY4, ADRA1D, AHR, ATP6V0D2, BMPR1A, BOK, CAV2, CCR3, CD36, CHMP4B, CLTC, COPB2, CPSF2, CST3, CYP4B1, DBF4B, DENND1A, DHX15, DYM, ELP2, EPO, ERCC5, EZH1, FARSB, FNTA, FOXF1, GBP6, GLUL, GRPEL1, HAX1, HDAC2, HIF3A, HPN, HSP90AA1, IGFBP5, INHBB, INPP5K, JAK1, KCNAB1, LUC7L3, MAPRE3, MEN1, MRPS30, MTA1, MTARC2, MTOR, NDUFB6, NDUFB8, NDUFS2, NECTIN1, NEK6, NFATC4, NINL, NPLOC4, PARP1, PFN1, PIK3R4, PITX2, PKD1L1, PLK1, PNN, PRKAA1, PTPRJ, PXN, RAB35, RAC1, RBM24, RGP1, RGS14, RNF13, RPL10A, SCN5A, SDHD, SH2B3, SLC25A1, SLIT2, SMARCA2, SORL1, SPN, STX4, SUFU, SYS1, TERT, TGFB1I1, TLN2, TUBG1, UBA5, UBR5, ZC3HAV1, ZFPM1

Column: NIHMS1554664-supplement-Sup_DataSet_4.xlsx-GO_AD_AB-Unnamed_62
Genes (90): AACS, ABHD17A, ALOX5AP, ALPK2, AP3M1, AP4M1, ATP13A2, C9orf72, CALN1, CAMK1, CCNE1, CCR4, CD81, CHP2, CNR1, CPNE3, CRYAB, CSK, CYTH1, DDX25, DGKQ, DKK1, DRD1, DRD5, DYNLRB2, EI24, EIF2B5, FAF1, FGF8, FRMD3, FZD2, GFAP, GGTLC2, GOLPH3L, GPLD1, HP1BP3, LEP, MAP3K7, MORF4L1, MRPS27, MTO1, MYO1A, MYO7A, NAE1, NDUFB8, NDUFV1, NFATC4, NOS1AP, NXF1, ORC3, OSBPL1A, PDPK1, PNP, PRDM14, PRKAG3, PRPF19, PTPRC, PYDC1, RAB23, RAPGEF1, RDX, SACK1D, SALL1, SCN1B, SDHC, SERINC1, SLC6A4, SLC9A1, SOCS3, SRCAP, SUCLA2, SUPT6H, TBX20, TECRL, TIPARP, TNFRSF10B, TP53INP1, TPTE2, TRADD, TRDMT1, TUBB1, UGT1A1, VAPA, VPS4B, VSX1, WARS2, WBP2, YKT6, ZFYVE1, ZNF335

Column: NIHMS1554664-supplement-Sup_DataSet_4.xlsx-GO_AD_AB-Unnamed_63
Genes (88): ACAD11, ACTR2, AGL, ANKRD2, APOE, ARL1, ATG16L1, ATP8B2, BMPR2, CCR10, CD3E, CIB2, CSNK1A1, CTF1, CYP2C18, DAB2IP, DARS2, DDX6, DKK1, DNMBP, DUSP12, EIF4G1, EIF4H, ERN2, GNGT1, GNGT2, GPD1, GRIK5, GRIN2C, HBEGF, HBS1L, HSCB, HSPA8, HTR1A, ICAM1, JAK1, KIF2C, KIF5B, KLRK1, KRT2, MAP1A, MAPK3, MLPH, MTA2, MYH3, MYOCD, NAT10, NCOA6, NCOR2, NDUFS5, NKX2-5, NOP53, NOX4, NSD2, NUP93, PEMT, PGR, PITX2, PPP1R9B, PRKN, PRNP, PRPF6, QARS1, RAB11A, RAB12, RAB32, RARA, RBPJ, RGS14, RIOK3, RPGRIP1L, SCN10A, SELPLG, SLC24A5, SMARCD3, SNCA, SNPH, SRD5A1, SUMO1, SYTL2, TAOK2, TERF2, TRIM25, TRPC4AP, TSHB, VPS51, XPA, ZMIZ1

Column: NIHMS1554664-supplement-Sup_DataSet_4.xlsx-GO_AD_AB-Unnamed_64
Genes (88): ADRA2A, AJUBA, ARG1, B4GALT1, BIRC2, CCNH, CEMIP, CENPT, CHMP6, CKB, CLCN1, CNPY3, COL3A1, CPE, CRIPTO, CTSH, DDX4, DECR2, DMPK, DNAH12, DNAJC13, DNAJC4, DYNC1LI1, EGFR, EPOR, ERRFI1, FGF8, GDF9, GGH, GTF3C3, HBB, HDAC2, HDAC3, HTR1D, HTRA2, IGF2R, IRF4, ITGB1, KCNMB4, KCNQ5, KIF3B, KMT2B, KMT5B, LHFPL2, MAP1S, MAPK7, MRPL3, NBR1, NCS1, NDUFV1, NFE2L1, NOD1, NOG, OAS3, PABPC1L, PANX1, PCNA, PDLIM1, PFN1, PIK3C2B, POLI, PPM1B, PPP1R15A, PRPF19, PTGES3, RGS14, RGS9, SERPINF1, SETD6, SMAD4, SNAP23, SPARC, STRADB, SUMO1, SURF4, SYNPO, TPCN2, TRIM23, TRMO, TUBB8B, TUT7, TXN2, UNC5CL, UQCRFS1, VIPAS39, VPS26A, WDFY3, WDR81

Column: NIHMS1554664-supplement-Sup_DataSet_4.xlsx-GO_AD_AB-Unnamed_65
Genes (84): AP1AR, ATXN10, AURKA, AURKB, BTBD8, CA2, CACNA1H, CCNT2, CDC25B, CEACAM6, CEBPB, CHORDC1, CMTR1, CNOT2, COA6, CORO1C, COX7B2, CTCF, DDI2, DLG4, EGLN3, EXOSC8, FASTKD4, FOXO3, FZR1, GFRAL, GHRHR, GNAT1, GNG4, GNRH1, GSTZ1, GTF2B, HSF4, IL1B, ING1, IRF4, KAT6A, KCNT1, KIF5B, KL, MAP3K7, MAPRE1, MARCHF1, MDH2, MEN1, MRPL19, NEIL2, NOS3, NSD2, OTUB1, OXTR, PATL1, PDCL3, PFN1, PPA2, PRDM16, PRDM4, PRMT8, PRPF40B, PYCARD, RAB17, REST, RGS2, RPS6KB1, RSRC1, SCAMP5, SDCBP, SHOX2, SLIT3, SMCR8, SMURF2, SNX3, SORBS1, SPTBN2, THY1, TNNT2, TRIM34, TRPV6, UBR5, UCMA, USP6NL, VTI1A, WNT5A, YWHAE

Column: NIHMS1554664-supplement-Sup_DataSet_4.xlsx-GO_AD_AB-Unnamed_66
Genes (82): AIP, ALDH3A1, AP2A1, ARID5B, ARPC3, BAG5, BUD31, CACNB2, CALR, CHMP3, CNTNAP2, CPSF6, DEFB114, DYNLT2, EPHA4, EPHB2, EPO, EYA1, FBXW7, FCGR1A, FERMT1, FOLR1, GCHFR, GNLY, GPAM, HAVCR1, HIKESHI, HTR2B, HUS1, IL17REL, JAK2, KCNAB1, LEPROTL1, LRRK1, MAGOHB, MTHFD1, MTMR2, NCOA1, NDUFA3, NDUFS5, NUP62, OIP5, PARP4, PIBF1, PIF1, PINK1, PKD2L1, PRMT8, PRNP, PRR7, PXDNL, RANGRF, RASAL1, RBCK1, RFWD3, RGS4, RIPK1, ROBO2, RPS27A, RTKN, SCN8A, SGK3, SGPL1, SGSM2, SMARCAL1, SNX6, SSH1, SYS1, TDRD9, TGS1, THBS1, TIAM1, TNPO2, TPX2, TRIM6, TRMT1L, TUBB6, UBE2I, UBE2V2, UTS2R, YWHAE, ZFPM2

Column: NIHMS1554664-supplement-Sup_DataSet_4.xlsx-GO_AD_AB-Unnamed_67
Genes (81): AKAP1, AKT2, ALKBH8, ANXA7, AP4M1, ARIH1, ATXN7L3, BNIP3L, CALB1, CATSPER2, CCDC182, CCDC66, CCR7, CDK1, CHRNB4, CLN5, CLTC, COX4I2, CPLANE1, CSTA, CYCS, DEAF1, DLX1, DNAJC27, DPM2, EIF4G2, EZH2, FRK, FTL, GLI1, GSS, GSTP1, IGF2R, IL1RAP, IL2, KATNAL1, KCNMB2, KIF18B, KPNA1, LEF1, LRPPRC, MAPRE3, MAVS, MERTK, MIS18A, MISP, MLEC, MMP3, MYL2, NOP2, NRG1, NUMB, P2RX1, PA2G4, PLEK, PPP1R9B, PRNP, PRP4K, PRPSAP2, PTPN11, QSOX1, RAB11A, RAB1A, RAB3C, RARA, RGS14, RIPK1, RIPK2, S1PR1, SLC8A1, SNF8, SNX9, SOCS3, SUPV3L1, TFPT, TLR2, TRMT13, TUBAL3, UBXN2B, VPS51, WNT6

Column: NIHMS1554664-supplement-Sup_DataSet_4.xlsx-GO_AD_AB-Unnamed_68
Genes (81): ADAMTS1, ADRA2C, AHCY, AHR, AP4M1, ATP6V0D1, BMP5, BMPR2, CACNG2, CAMK1, CAPZA1, CARF, CDKN2B, CHD7, CHMP2A, CHRNE, CISD1, CLIP3, DDX6, DDX60, DLAT, DMTN, DNAAF10, DNMT3B, EPHB2, EXOSC9, GLYR1, GNA11, GP1BA, HDAC5, HPN, IFNAR2-IL10RB, IK, IKBKB, ITGB6, KIF24, KPNA2, MACROH2A1, MAP3K4, MAPK1, MAPK8IP1, MAPKAPK5, MEFV, MFN2, MR1, NCOA1, NDUFA3, NRG1, NT5C3B, OIP5, OXTR, PARK7, PRKAA1, PTGES3, PTP4A1, RAPGEF2, RB1, RNF34, SELENOI, SFRP1, SGSM2, SKA2, SNRNP70, SNX32, SORL1, SRSF9, STXBP3, SYBU, TDRD5, THUMPD2, TNFRSF19, TNNT2, TRIM66, TRIM8, TUBA8, TULP1, UQCRH, VDR, VTI1A, XYLT1, ZFPM2

Column: NIHMS1554664-supplement-Sup_DataSet_4.xlsx-GO_AD_AB-Unnamed_69
Genes (79): ACE, ACOT8, ACSL3, ACTG1, ADGRG6, AKR1C3, AMH, AP5Z1, APOL3, ARHGEF17, ARHGEF2, ASIC2, BBC3, BLOC1S6, CASQ2, CBL, CD1A, CDA, CDIP1, CEP57L1, CHMP3, CIB3, CLTC, CNOT6, DNAJC2, EEF2, EFTUD2, EPM2A, ERCC2, ETFDH, FGF5, FSHR, FUS, GALR2, GNB3, HEG1, HNRNPD, HRH1, INKA1, KDM1B, KHDRBS1, LEPR, LOXHD1, LRP4, LRPPRC, MAPT, ME3, MMP14, MOCS3, MORC1, NDUFA11, NOX4, P2RX4, PARP1, PDPK1, PHACTR1, PLCE1, PPWD1, PSMD1, PTEN, PTK7, PXN, RAB11A, RIGI, RRAGC, SF3A2, STAC3, STK3, TBC1D14, TRAPPC8, TRIOBP, UBAP1L, USP3, VHL, VPS11, VPS26B, WLS, WNT11, ZEB1

Column: NIHMS1554664-supplement-Sup_DataSet_4.xlsx-GO_AD_AB-Unnamed_70
Genes (78): AARS2, AKAP8, AKR1C2, APBB2, ARHGAP32, ARRB2, ATP6V0B, AVIL, BAG2, BRIX1, CACNG1, CACTIN, CALR, CAP2, CD1C, COX8A, CYCS, DNAJC6, EGF, ERCC2, FITM1, FKBP1B, GABRA5, GAS2L1, GATAD2A, GBP3, HEMK1, IL20, INSR, ISG20, ITK, KCNMB2, KIT, KRT6B, LYZ, MADD, MAP3K6, MED13, MIMS2, MLYCD, NF1, NF2, NOX4, OPTN, PDCD6, PEBP1, PI4K2A, PIAS4, PIK3R2, PIK3R4, PML, PPARGC1A, PPFIBP1, PRIM2, PRNP, RCOR1, RP1, RPL3, SEC31A, SF3B6, SHTN1, SLC44A2, SRF, SRRT, SSB, STIM1, STX1A, SYTL1, TCAP, TGFB1, TRIM62, UBC, UBQLN1, UCHL5, VEGFA, VPS28, VPS4A, VTI1A

Column: NIHMS1554664-supplement-Sup_DataSet_4.xlsx-GO_AD_AB-Unnamed_71
Genes (78): ADAM17, ADRA1A, AIP, ARPIN-AP3S2, AURKC, BCL10, BCL2L1, C1GALT1, C1QBP, CCNK, CD1B, CIAO3, CLASP2, CNR1, DCLK1, DTX3L, FGF1, FGF6, FGF7, FOXC2, GABRA4, GBP1, GCG, GCHFR, GDF9, GHRHR, GNAS, GNAT1, HEXIM1, HILPDA, HSPA9, IL24, KEL, KIF18B, KIF19, KRT16, KRT18, MAPT, MCOLN1, MRPS15, MSTO1, MT3, MYH9, NDUFV2, OBSL1, PARN, PDIA6, PINK1, PRKACB, PRKD2, PRPF31, PTN, RGPD4, RGS3, RIPK3, RPP40, S100A10, SERPINE2, SF3B1, SHPRH, SLAMF1, SLC17A7, SLC26A3, SLFN11, SS18, STX12, TET2, TGOLN2, TOP3A, TRPC3, TRPV3, TUBB4A, UBE2F, UQCRH, USP4, VEGFA, WASF1, WNT4

Column: NIHMS1554664-supplement-Sup_DataSet_4.xlsx-GO_AD_AB-Unnamed_72
Genes (77): ABL2, ACTL7A, AGR2, AJUBA, AP5B1, APOA1, ARID1A, ASIC1, AVPR1B, BAG5, BCL2, CACTIN, CBLL1, CCNE1, CERT1, CIITA, CMTM6, COX5A, COX8A, DAB2, DDX5, DNM1L, DYNC1H1, EEF1E1, FAF1, FCER1G, FLT3LG, FOS, FTO, GHSR, GLI3, GLRB, GNAI2, GNE, HBEGF, HGSNAT, HSPB7, IVNS1ABP, KATNA1, KDM3A, KLC3, LHX8, LYL1, MAP3K12, MAPT, MDM2, NPHP3, NUBP1, NUDT1, OSGIN2, PFDN1, PHACTR2, PI4KB, PLXNC1, PPP3CA, PURB, RAB29, RAB5A, RELN, RHOT1, RPL24, S100A8, SH2D3A, SLC3A2, SLIRP, SNF8, SNX2, SORT1, STK38, STYX, TBX15, TGFA, TP53, TPX2, USP8, ZFPM1, ZFYVE21

Column: NIHMS1554664-supplement-Sup_DataSet_4.xlsx-GO_AD_AB-Unnamed_73
Genes (78): ACE, ADRA1A, AGRN, ANKRD27, ANP32E, ATP6V1B2, AURKC, BCAS2, BMPR2, BST2, CDX2, CEBPB, CHMP4A, COG1, CR2, CRTC1, CYC1, DBN1, DCTN1, DDX18, DHX58, DOCK3, DUS3L, DVL1, DYRK3, EGLN1, FLCN, FLRT3, FTCD, FZD2, GTF3C4, HAND1, HAP1, INCA1, INHBB, IQGAP1, KCNJ2, LETM1, LYN, MAPT, MEOX2, MGMT, MINK1, MTX2, NDUFV2, NF1, NUP62, P2RX3, PHB1, PIP5K1A, PITPNM2, PPP2R1A, PROCR, PTGES3, RAB14, RARS1, RASGRF2, RPS15, RPS27A, SATB1, SET, SGIP1, SIRT1, SKIL, SLC22A17, SMYD1, SPINK1, ST18, STX6, TGFBR1, TMEM176B, TPH2, TRAPPC10, TTC1, UBE2L3, WNT5A, XYLT1, ZAP70

Column: NIHMS1554664-supplement-Sup_DataSet_4.xlsx-GO_AD_AB-Unnamed_74
Genes (76): ACSBG1, AMDHD2, AP1G1, ARL1, BECN1, BIN1, CACNA1A, CC2D1A, CD109, CD46, CHEK2, CHMP1B, COX5A, CPEB2, CTU1, DBN1, DENND5B, DNMT3B, DTD1, FERMT1, FLRT1, FNTB, FSD1, GATA3, GCC2, GINS4, GLI3, GMFB, GNAT1, GOLGA2, HES1, HIGD1A, HOXC9, HTRA2, ICMT, IGFBP6, IL5, IQGAP1, MAP2K6, MAPKAPK5, MINK1, MPHOSPH8, NF1, NKX2-5, NPHP3, OPRM1, PITPNM3, PKLR, POGZ, PPM1D, PPP2R1A, RAB11FIP2, RAB14, RACGAP1, REG3G, SAXO2, SF3B1, SMARCB1, SMC3, SPIN1, SPTAN1, STAT5B, STOM, STRADA, SYK, TAMM41, TARDBP, TIPARP, TMEM109, TNNC1, TTF2, UNC13D, VPS11, VPS13C, VPS4B, WNT2

Column: NIHMS1554664-supplement-Sup_DataSet_4.xlsx-GO_AD_AB-Unnamed_75
Genes (73): ACTA2, ACTR3, ACVR1, ADA2, APP, ARHGEF7, ASIC1, ATF7IP, ATP10D, BCL2L2, BPNT2, CACNG2, CBLC, CD2AP, CHD5, CHRNA9, COG7, CPNE2, CTSS, CYC1, DGKQ, EDN2, EIF4ENIF1, FGF1, GATAD2B, GHR, GMFB, GNAI2, GRIA2, HIP1, HIRA, HSPD1, HTT, IGF2, ITGB1, KIF19, LEP, LIMK1, LYN, MAPK8, MAVS, METTL25B, MGARP, MRPS14, NOG, P2RX7, PDHA2, PIK3CA, PITX2, PPARGC1A, PROX1, PRPF3, PTGDS, RAB3A, RAB3D, RAD51C, RASL11A, RNF111, RPF1, RPL24, TAX1BP1, TBK1, TERF1, THADA, TMC8, TRIM46, TRIM5, TRMT5, TUBB2B, UQCR10, WASHC4, WNT5A, ZC3HC1

Column: NIHMS1554664-supplement-Sup_DataSet_4.xlsx-GO_AD_AB-Unnamed_76
Genes (70): ACTR2, AP1G1, CALM2, CATSPER1, CCDC88A, CD300A, CENPC, CHN1, CUEDC2, D2HGDH, DNAH11, DTD2, ESR1, ETF1, FLT1, FZD4, GCN1, GDAP1, GDF9, GNB4, HES1, HOXA5, HSP90AB1, HSPH1, IDH3A, KCNH1, KIF15, KPNB1, LHPP, LZTS2, MYO18A, NDUFA12, NOD1, NPHS2, NR3C1, P2RX7, PDIA4, PIK3R1, PIN1, PRKN, PTBP2, PTGES3, ROCK2, RPL5, RTN4, SKI, SLC3A2, SNCA, SOX10, SPRED2, STAT1, SUMO3, TBX1, TCF7L2, TDRD12, TNIP1, TOMM40, TPRKB, TRAPPC11, TRAPPC13, TRIM32, TRPC6, TRPM2, TRPV4, TUBA1B, VDAC1, VPS36, VPS39, WDR77, ZNHIT6

Column: NIHMS1554664-supplement-Sup_DataSet_4.xlsx-GO_AD_AB-Unnamed_77
Genes (70): AADAC, ACSM1, AKAP9, AKTIP, ANGPT2, ANXA11, ASH1L, ATXN1L, BUD31, CD36, CHRNA7, CLIP2, CNIH3, CYP27B1, DDX17, DMAP1, ERP29, ERRFI1, FGF8, GHRHR, GINS4, GIPC1, GPR149, GSR, GTPBP3, GTPBP4, HIP1R, HMGA2, HTRA4, IFT57, INPP5E, IRGC, KCNA1, KCNH1, KIF18A, KRT6A, MAP2K1, MAPK3, MAPT, MFHAS1, MLPH, MMP14, NDUFA6, NKTR, NOS3, NUP62, PDGFRB, PRPF3, PSPH, RAB8B, RECQL5, RPLP0, RTN4IP1, RXRA, SEMA7A, SH3GLB1, SNCA, STAM, STAT1, STAT3, SUFU, SYF2, TGFBR2, TMBIM6, TRMT10A, UQCR10, USP7, VPS4B, WNT6, ZMIZ1

Column: NIHMS1554664-supplement-Sup_DataSet_4.xlsx-GO_AD_AB-Unnamed_78
Genes (70): ADARB1, AFAP1L2, ARPC4, ASS1, B2M, BEND3, CALM2, CAPZA1, CASC3, CAV2, CCNK, CDK1, CDKN2B, CITED2, CLTA, COXFA4L2, DNM1, DOCK4, ECT2, EPHA5, ERRFI1, FBXW7, GRIN1, HHEX, IDE, IFT20, KMT2B, LHX6, LLPH, LMAN2L, LPO, LYN, MAP3K7, MARCHF2, MTIF3, NAF1, NCSTN, NDUFA12, NOL3, NSUN4, NUPR1, OARD1, PGAP2, PI4K2A, PPP1R8, PRDM2, QRSL1, RFFL, RGS2, RILP, SCNN1A, SGPL1, SLC9A1, SORL1, SULT2A1, SUMO2, TAF6, TCF20, TKFC, TNFAIP3, TNNC1, TRIM5, TXNDC9, UBXN6, UHRF2, VDR, WNT1, YWHAE, ZDHHC17, ZEB2

Column: NIHMS1554664-supplement-Sup_DataSet_4.xlsx-GO_AD_AB-Unnamed_79
Genes (69): ACVR1, AP1G1, ARHGEF26, ATP1A1, BLM, CAPS2, CAV1, CCDC182, CD2, CIB4, DCAF4, DMRTA1, DPYSL2, DVL1, EXOSC2, EXOSC4, EZH2, GABRR2, GATA3, GBP1, GCDH, GLRA3, GTF2E1, HDAC5, HDLBP, HMGA2, HTR2B, HTRA1, ICAM1, IL13, IMMP2L, IQGAP1, JCHAIN, KIF25, LRRK2, MOCS1, MOGS, MRPS2, MTMR12, MUL1, MYH6, NCAPG, NDUFA13, NHP2, NPEPPS, P2RX1, PARP2, PTBP2, PTPRJ, RANGRF, RBFOX2, RGS2, RILP, RLF, RWDD1, SFTPA1, SNAP29, SPAG16, SPART, STAT3, TBX2, TMED10, TRIM25, TUBB3, UBC, USP47, VPS37B, WDR81, WFS1

Column: NIHMS1554664-supplement-Sup_DataSet_4.xlsx-GO_AD_AB-Unnamed_80
Genes (67): ANAPC15, AXL, CACNB4, CCL21, CCT4, CDKAL1, CLSTN1, CNN1, CNN3, COX8C, DCTN5, EFNA1, EIF3A, EP300, ESYT2, ETHE1, FASTKD2, FBN1, FCRL2, GATA6, GIPC1, GPD1L, GRSF1, HOOK3, HSPB1, HTT, KAT6B, KATNB1, KPNB1, LUC7L3, LY96, MAPK1, MSH2, MUL1, N4BP3, NCAPD3, NDUFA6, NEURL1, OPRM1, OSBPL8, PARK7, PDXK, PLD6, PPARD, RAB17, RAB33B, RBBP5, RBM25, RGS4, RPL23, RPN1, RSAD2, RTN4, RYR2, SFRP4, SGSM2, SPN, SPTBN1, SUCLG2, TAOK2, TRIM6, TRPC1, TWIST1, UBE2D3, UMODL1, WNT1, ZBTB16

Column: NIHMS1554664-supplement-Sup_DataSet_4.xlsx-GO_AD_AB-Unnamed_81
Genes (67): ADH6, BECN1, BRSK1, C9orf72, CD46, CD80, CLIC5, CLTC, CNR1, COX8C, COXFA4, CRHBP, CSNK1D, DCLRE1C, DEPDC5, DONSON, EHMT1, ERBIN, FBXW7, FHL2, GAS6, HOXC11, INTS2, KLHL14, KPTN, LAMB2, LARS1, LIMK1, LPIN1, LZTS2, MAP2K1, MAP3K1, MAP3K20, MEN1, MRPS7, MTIF3, MTOR, NRDE2, NSUN4, OGDH, PCSK9, PDCD4, PDCL3, PDGFD, PDIA3, PI4K2A, PIK3AP1, PKD2, PLK3, PRMT5, RAB38, RAB3GAP1, RAP2A, RIPK1, SEPTIN4, SLC45A2, SMAD3, SMURF2, TFAP4, TNS2, TP53, TRIM14, TRPM4, TTK, WTAP, ZFP42, ZFPM2

Column: NIHMS1554664-supplement-Sup_DataSet_4.xlsx-GO_AD_AB-Unnamed_82
Genes (67): ACRBP, ADRB2, BLNK, BRD8, CCDC85B, COLEC12, COXFA4, CTSB, CYB5R3, DRD2, EFTUD2, ELP3, ENG, ERG28, FGF18, FOXO3, FSHR, GABRG2, GLI1, GNA13, HSPE1, HYAL4, ID2, KCNMB1, KIF5B, KMT2A, MBIP, MEPCE, MLX, MTERF4, MVB12A, NOD2, NRIP1, PMAIP1, POLR1B, PPM1B, PRDX1, PRKCE, PRKCG, RAB22A, RETREG3, RIGI, RPL23, SDHD, SLC24A3, SLC26A3, SMC5, SMNDC1, SNW1, SOS1, SRSF6, STAT5B, SYCP2L, TDRKH, TENT4A, TF, TNNT2, TNNT3, TONSL, TUBD1, UBXN2A, USP30, VASN, YDJC, ZBTB14, ZNF639, ZPR1

Column: NIHMS1554664-supplement-Sup_DataSet_4.xlsx-GO_AD_AB-Unnamed_83
Genes (67): A1CF, ACSL1, AKT1, AP1B1, APOC1, APP, ATP5MC2, C2CD5, CALHM1, CASQ2, CDKN1B, CNN3, CRLF3, CXCR4, DHX15, EGFR, FBXO5, FBXW8, FGF17, FOXL2, GABPA, H3-3A, HSP90AB1, IDH2, IK, ING2, INSR, ITGA6, KCNIP3, MED28, MYB, NAPB, NR3C1, OGN, P3H1, PDLIM1, PGLYRP3, PPP2R3C, PRNP, PTK2B, RAB17, RAP1A, RILP, RPL5, RRAS, RUNX2, SDHD, SECTM1, SFMBT2, SNX27, SOS1, STX8, SUFU, TAOK2, TBC1D10C, THUMPD3, TMEM97, TNNI2, TRIM16, TRIP11, TRPV4, TSSK3, UQCC3, USP7, VAV3, WBP4, YWHAZ

Column: NIHMS1554664-supplement-Sup_DataSet_4.xlsx-GO_AD_AB-Unnamed_84
Genes (65): AGO2, AKR1C1, ALKBH2, ALPP, ANXA1, APEX1, APOA2, ARHGEF2, ATF2, BCL10, BDNF, CCL19, CDC5L, CHD7, CHMP6, CLSPN, CSF3, CTNNAL1, DMRTA2, DNMT3A, DOK7, DSTN, EME1, ESR1, FNBP4, GATA5, GIT1, GPX1, HHEX, HNRNPA2B1, HOMER1, ITGB1, ITGB2, KCNJ13, LDLRAD4, MESD, NARS1, NDUFS3, NR3C1, PHF19, POLR2H, PRDX6, QTRT2, RAB11FIP5, RAB13, RAB23, RAB6A, RASA3, RHOT1, RPS27A, SAXO6, SIM1, SLC26A8, SLIT3, SPOCK2, SRMS, SULT1E1, TBC1D14, TOM1, TPP1, UBE3A, UQCC3, VCPIP1, WNT1, WWP1

Column: NIHMS1554664-supplement-Sup_DataSet_4.xlsx-GO_AD_AB-Unnamed_85
Genes (64): ABITRAM, ADH1A, AGO1, ALPI, ARSA, ARTN, ATF6, BAG2, BCL2L1, BCL2L2-PABPN1, BECN1, BMP4, BPHL, CCR6, CDC50A, CHMP6, DNMT3A, DSP, ECM1, EGR1, ETFRF1, FOXP1, GAK, GLRX3, GNAI1, GOLGA4, GRIN3B, H2AZ1, HSP90B1, HTRA4, IMMP2L, IST1, KLC1, KLHL1, LIMD1, LPXN, LYST, MACROH2A1, MPHOSPH8, NFATC4, NMUR2, P2RX3, PDE2A, PPL, PROX1, RPL19, S100A1, SCO1, SFR1, SLPI, SMU1, SPTBN2, SRSF6, STAM, SYNJ1, TGFB2, TGM3, THY1, TRIM37, TRMT44, TTN, UBE2O, VEGFA, YARS1

Column: NIHMS1554664-supplement-Sup_DataSet_4.xlsx-GO_AD_AB-Unnamed_86
Genes (63): ACR, AGPAT3, APPL1, ATG14, BCL2, BDNF, BLMH, CCNA2, CDC6, CEP72, CNOT1, CTNNAL1, DAB2IP, DDX39A, DNAH1, ELP2, FBXO38, GNAZ, GPM6A, HBA2, HSP90AB1, IFIH1, KCNC4, KCNMA1, KIF18A, KLC2, LARS1, MAP2K2, MED13, MGARP, MYBPH, MYO1D, NDN, NDUFS3, NLRX1, NUAK2, PFN1, PIWIL2, PPIB, PRKD1, PRPF19, PTK2B, RAB3GAP2, RAD23B, RPS27A, RPUSD3, SIRT1, SMC4, SOX9, STAU1, TBX18, TERT, TIFA, TMEM109, TNNT2, TPCN1, TRAK1, TSLIG3A, UBB, UCHL1, VEGFA, WT1, ZMYND8

Column: NIHMS1554664-supplement-Sup_DataSet_4.xlsx-GO_AD_AB-Unnamed_87
Genes (63): ADIPOQ, AKR1C3, ANK3, AP3M1, APC2, ARRB1, ATP13A5, BHLHE23, CARS2, CDC5L, CEBPB, CHMP7, DYNLT1, ECT2, EPHX2, EXOSC6, FCRL3, FDPS, FGF1, FGF23, FKBP1B, HDAC5, HELLS, HIP1, HPCA, HTRA3, JAK2, KCNMB1, KCNQ4, KDM1B, KDM3A, MACROH2A1, MAP3K1, MRPS7, NDUFA13, NRP2, NUP153, NUP98, PHETA2, PRPF40B, PRPF6, PTPN22, RAB6A, RMDN3, RNF112, ROBO2, ROCK2, S100P, SLC6A1, SMARCA4, STX3, SULT1E1, SYNGR1, TIAM1, TMED9, TMPO, TNIP1, TRAF2, USF1, WDR4, WDR83, WNT5A, YWHAE

Column: NIHMS1554664-supplement-Sup_DataSet_4.xlsx-GO_AD_AB-Unnamed_88
Genes (62): AADAT, ADAR, ADH7, ANKRD1, ATP6V1D, BCL2L10, BRAF, CPSF6, CXCR4, DEK, DENND1A, DHX34, DNAH6, FGF18, FGFR4, FHL2, GAK, GHSR, GMEB2, GNG13, GPHRA, HES1, HSP90AB1, HSPA8, HYAL3, IFNL1, IFT22, LRG1, LRRC14, LRRK2, MAPT, MTO1, NDUFC2-KCTD14, NFKB1, NOTCH1, NUDT5, NUP107, PAX8, PCMT1, PDCD10, PKD2, PRKN, PTPRO, RSPH1, SDCBP, SEC24C, SIRT1, SLC24A5, SMAD5, SMO, SNRPB, SPX, STAT5B, STPG4, STX1B, TCP1, TERF2IP, TRIM25, TTL, UBC, VIL1, YWHAB

Column: NIHMS1554664-supplement-Sup_DataSet_4.xlsx-GO_AD_AB-Unnamed_89
Genes (63): ACTN4, ACTR3, AGO3, ALOX15, ANKRD1, APOBEC3G, B3GAT1, BCAR3, CALD1, CALR, CATSPER4, CCT4, CHRNB4, CHST11, CSF1R, CTNNB1, DMTN, DRD2, ETF1, FANCA, GAPDH, GFI1, GJA1, GNA13, GNG11, GRID2, HADHB, HENMT1, HGS, HPCA, HSPH1, IDH3A, JAK2, LDLR, LEP, LPXN, MAPK1, MAPK14, MED1, MRPS12, MSX2, MYBPC3, MYO18A, NAT10, NOXO1, NRG1, PARK7, PDGFRB, PDIA3, PRKN, SIRT1, SLIT1, SNRPB2, TBC1D20, THOC7, TRIB3, TUSC2, USP30, VPS26B, VTI1B, WFS1, WIPF3, WNT5A

Column: NIHMS1554664-supplement-Sup_DataSet_4.xlsx-GO_AD_AB-Unnamed_90
Genes (63): ABI2, ADH1B, ANKFY1, AP2A2, APOBEC3A, APOBEC3D, APOE, ATP2A1, BMP2, BRAF, CALD1, CALM3, CBL, DLG5, DNAJC27, DSC2, EPRS1, ERBIN, FGF19, FZD4, GIPC1, GNGT1, H2AZ1, H3-4, HCN2, HDAC1, HNRNPR, HTT, HYOU1, JAK2, KLC1, LGMN, LPIN2, LY96, MAPKAPK2, NDUFA7, NPHP3, PDE1B, PICK1, PKD2, POLG2, PPARGC1A, PPP1R7, RBM15, RIT2, RMDN2, RNF185, ROPN1B, SHTN1, SIL1, SLC3A2, SOCS3, SRSF3, ST3GAL4, SYNCRIP, TEK, TMOD2, TRMT1L, TUBG1, VTI1A, WEE1, WFIKKN2, ZP3

Column: NIHMS1554664-supplement-Sup_DataSet_4.xlsx-GO_AD_AB-Unnamed_91
Genes (62): ALOX15, ALPI, APOBEC3C, APOBEC3F, ARHGEF2, CACNA1E, CD81, CLU, CTSE, CTSS, DBH, DIRAS3, EPG5, ERAL1, FASN, FBXO7, FKBP1B, FOS, GIPC1, GPR149, HIP1, HTR2B, LAMP1, LEMD3, LRRFIP1, NF2, P2RX4, PADI2, PDHX, PHF13, PIK3CA, PLEKHG1, PLK1, PRP4K, RAB11FIP4, RALY, RANBP1, RBBP8, RHOC, RIT2, RTN4, RWDD1, SBDS, SEMA4D, SH3GLB1, SHF, SIX1, SRC, SULT1A2, TBX2, TENT4A, TFB2M, TFCP2L1, TM9SF1, TRMO, TTBK2, UBC, UBE3A, UBXN2B, UHMK1, VAMP1, WDR82

Column: NIHMS1554664-supplement-Sup_DataSet_4.xlsx-GO_AD_AB-Unnamed_92
Genes (61): ADAM8, AGT, AHNAK, AP1B1, AP2A1, ARID1A, BCL2A1, CDHR3, CDX2, CHMP2A, DLG4, ERBIN, GADD45B, GATA4, GNAI1, HOMER1, HTRA2, IMPACT, KCNIP2, KIF21B, LMNB1, LRRK2, LSM8, MAD2L2, MAPK1, MAPK8IP3, MDFI, MTERF4, MVK, NANOS1, NARS2, NDUFC2-KCTD14, NMUR2, NPPB, NQO2, NUPR1, OBSL1, OGDHL, PCSK4, PDCD6IP, PEA15, PGLYRP4, PGM2, PLRG1, PMVK, POR, PPFIBP1, PREX1, PRKAA2, PUS10, PYGB, RYR2, SEMA4D, SMAD2, STYXL1, SUPT20H, TMED4, TWIST1, VPS37A, WNT5A, ZNF830

Column: NIHMS1554664-supplement-Sup_DataSet_4.xlsx-GO_AD_AB-Unnamed_93
Genes (62): ADH5, ALKBH8, ANG, ARMC7, ARRDC4, BMPR2, C21orf91, CCDC88A, CDS1, CORO1C, CRKL, DMRTA1, DNAJC5, DSE, DYNC1H1, EID2, EIF2AK4, EREG, FKBP9, FLOT2, GATA4, GNAZ, GOT2, GRIA2, GRIN2B, HES1, HSF4, ID2, IK, IL10, KIF17, LGALS1, LIF, LSM4, MCM7, MTRFR, NDUFA7, NEFH, NEK2, NLRX1, OXSR1, PDE4D, PDK1, PEF1, PIK3R4, RELN, RHOT2, RRAS2, S100A9, SNF8, SNRPN, SP3, SRF, STIL, THY1, TMED10, TNFAIP3, TRMT13, TYW5, VANGL2, VASP, VPS13A

Column: NIHMS1554664-supplement-Sup_DataSet_4.xlsx-GO_AD_AB-Unnamed_94
Genes (60): ACVR2B, ADCY1, AKR1B10, ALKAL2, ARL2BP, ARL8B, BIN1, BSG, CAPZA2, CCDC181, CCT4, CHMP1A, DAB2IP, DDIT3, DET1, DSTN, EEF1A2, EPAS1, ERBIN, FANCG, FOSB, FOXP2, GRIA1, GRIP1, IGF2R, ILF3, INAVA, KCNJ5, LSM4, MAPK1, MAPKAPK2, MRM2, MUC12, NIM1K, NR3C1, NSL1, NUP155, PFDN5, PIK3C2B, PLK1, PMAIP1, PPAN, PSPN, RBM47, SGMS2, SNAI1, SNX9, SOX10, SOX11, SQSTM1, SUV39H2, SYS1, TAB1, TCF21, THUMPD2, TNS2, TRAPPC10, UMODL1, UST, VASP

Column: NIHMS1554664-supplement-Sup_DataSet_4.xlsx-GO_AD_AB-Unnamed_95
Genes (58): AAR2, ALDH5A1, CARD10, CDK9, CENPF, CEP70, CNP, CSNK1A1, CTCF, DAP, DCTN1, DDAH1, DDX17, ELP6, EPS15L1, ERN1, ETNPPL, F2RL1, FAM89B, GATAD2A, GFAP, GFRA4, GPAM, GRIP1, HDAC2, HIF1A, HM13, IGSF21, KMT2B, KSR1, LDLR, LRPPRC, MACF1, MCL1, MPV17, NDUFS3, NEK2, PARK7, POLD4, PTCD3, PTK2B, RAB12, REL, RERG, SFTPD, SMO, SOX4, SSB, STAT5A, SULT1C4, TBCC, TGFA, TIAM1, TRPV4, TRPV6, VPS28, ZC3H13, ZFP42

Column: NIHMS1554664-supplement-Sup_DataSet_4.xlsx-GO_AD_AB-Unnamed_96
Genes (56): ACOT13, ADH4, AQP3, ARPC3, BMP4, BPI, CD36, CDC20, CHRNA2, CHUK, CNOT7, CRYM, DAND5, DCTPP1, DHX30, DNAH7, EEF1AKMT3, ELOC, EMC3, GNL2, HAND1, HNRNPD, HOXD13, INAVA, LEPROT, MACF1, MAJIN, MCF2L, MRPL19, MRPL35, NECTIN2, NPTN, NRIP1, PDGFB, PI4KB, PLCE1, PPA2, PRKCG, PRM1, RHOU, SERINC5, SMC4, SNRPA1, SNX2, SQSTM1, SRSF5, STAG1, STAT1, TH, TIAM1, TLR3, TOB1, TRAF3, UFM1, VIL1, VIRMA

Column: NIHMS1554664-supplement-Sup_DataSet_4.xlsx-GO_AD_AB-Unnamed_97
Genes (57): AKR1C4, ANXA2, APOE, AZI2, B3GAT2, CACNG2, CAV3, CD3E, DPY30, DYSF, EIF5A, EMP2, ERAL1, ETFBKMT, FABP5, FMN2, FOXL2, GATA5, GBP1, H3-4, HAX1, HCN4, HIP1, HSP90B1, IFI30, IL5, KCNJ8, KIF14, LGALS3, METTL2B, METTL8, MST1R, MYO1B, NEDD9, NEK6, NPTN, NR2C1, NRG1, NUPR1, PLEKHG3, POR, PPA1, RAC1, RBFOX2, RBSN, SF3B1, SKAP1, SOX9, TAB1, TCL1A, TMX4, TRIP4, UNC50, VAPA, VPS16, WNT6, YARS2

Column: NIHMS1554664-supplement-Sup_DataSet_4.xlsx-GO_AD_AB-Unnamed_98
Genes (56): AP4M1, APOBEC3A, BRAF, BST2, CHP2, CRIPTO, CRY2, CTCFL, DNAJC3, DNAL1, ENAM, EP300, EPAS1, ERAL1, FGD3, FLNC, GHR, HVCN1, ID2, IDH2, INPPL1, KHDC4, KIF4B, MDM2, MED1, MICALL2, MKKS, NFKBIB, NOD2, NRG1, OPRM1, P4HB, PINK1, PLCD4, PML, QNG1, RAB29, RAB32, RET, RPL27, RPS27A, RPTOR, SDHD, SLIT3, SNX9, SOX12, STAT3, TCL1A, TELO2, TRPC3, TUBB2A, UBE2B, WARS1, WNT5A, ZC3H12A, ZNF703

Column: NIHMS1554664-supplement-Sup_DataSet_4.xlsx-GO_AD_AB-Unnamed_99
Genes (57): AFDN, BCL9L, BMP2, C2orf42, CD300A, CDO1, CHMP2A, CLN5, CTNNBL1, DLG4, DOLPP1, EIF2S1, ELAC1, ENDOG, FOXO3, FURIN, GRB7, HBA1, HSPA9, IL18R1, IMMP2L, ITPR2, KCNB1, LYN, MAGEL2, MAPK12, MTRR, MYO1B, NCK1, NEK6, ODC1, PMEL, PRM3, RAB3IP, RELB, RNF103-CHMP3, SNCA, SNIP1, SPRED1, STC1, STK11, STX6, SUMO1, TELO2, TPM1, TRAP1, TRMT10B, TTLL5, TUBB2B, TWIST1, VPS4A, VRK1, WASF1, WASHC5, WNT2B, ZC3H7B, ZEB2

Column: NIHMS1554664-supplement-Sup_DataSet_4.xlsx-GO_AD_AB-Unnamed_100
Genes (56): AKAP9, ANKRD6, ARSB, CD40, CDC73, CHD5, CISD2, CNKSR1, DAP3, DDX54, DUS3L, EEF1A2, ENO4, ENTR1, EPO, ESCO2, F2RL1, FADD, GH1, GPD1, GPX1, HSPA2, IFI44L, IL18RAP, ITGB1BP1, KCNJ2, LAMP1, MLC1, NOL3, OVOL2, PAK4, PARN, PCDHGA3, PLK1, PPP1R13L, PTBP3, PTK7, RPUSD4, S100B, SDC1, SKOR1, SNAP25, SNRPB, SRRM1, STAB2, STIM1, SUMO1, SUZ12, SV2A, SYNJ1, TMEM214, TMOD2, TRIM28, VAC14, VPS4B, WT1

Column: NIHMS1554664-supplement-Sup_DataSet_4.xlsx-GO_AD_AB-Unnamed_101
Genes (55): AGO4, AHCYL1, AHI1, ARHGAP35, ARL3, ASS1, BCL11A, BPTF, CANX, CC2D1A, CHMP4A, CRIPT, CTU1, EPHA4, FLNB, H1-8, HSPA9, ID2, IGF2BP1, INO80, IPO13, KCNS1, KRAS, LMNA, METTL3, MFSD2A, MKKS, MLH3, MYOCD, NAP1L1, NIPSNAP2, NOD2, NR4A1, NUDT16, PCCB, PRMT1, PRPF38B, ROBO2, S100PBP, SERGEF, SHFL, SNW1, STK4, SWAP70, TCP1, TLE5, TLR3, TNIP2, TOB1, TP53BP2, TRIB3, TRIM33, UGT1A1, VPS39, WDR59

Column: NIHMS1554664-supplement-Sup_DataSet_4.xlsx-GO_AD_AB-Unnamed_102
Genes (54): ADAMTSL2, ADNP, AGT, AJUBA, ANGPT4, AOC3, ARFIP2, ATF2, CARD19, CCND2, CDC42BPB, CEBPB, CHMP1A, CLIC4, CTC1, ECPAS, EMC1, FABP1, GABRB1, GADD45A, GNAT2, HBB, HSPH1, HYAL1, HYAL3, IGF2, INPP5D, ITGAM, KALRN, KCNIP2, KCNK17, MED26, MICAL2, MIGA2, MYO5B, NCOA3, NPC1, NPHS2, NPRL3, OLA1, PDGFRB, RBM17, SEC16B, SHC2, SIX1, SLC8A3, SLF2, SMAD4, SRPK2, TARS2, TEX261, TRMT5, TRPV2, TRUB1

Column: NIHMS1554664-supplement-Sup_DataSet_4.xlsx-GO_AD_AB-Unnamed_103
Genes (54): AGPAT2, AKT1, ANK2, AOC2, ARHGEF16, BCAS2, BIRC7, BTRC, CCNE1, CD300A, CHMP1B, CLCN7, CNN1, CSPG5, DAB2IP, DICER1, DUSP1, EMC6, FANCA, FGFRL1, GRIK3, GTF3C3, HEYL, KAT5, KCNC1, KGD4, MAPRE1, MSX2, NLGN1, NPM1, OPA1, PRDM7, PRKAR2A, PRPF38A, PTGIS, PTPN22, RC3H1, RHOF, RPUSD2, SERP1, SLC24A5, SMURF1, SOD1, SUMO1, TCP1, TERT, TOP2A, TPRKB, TRPC4, UBB, UBC, UBXN6, WDR77, WNT10A

Column: NIHMS1554664-supplement-Sup_DataSet_4.xlsx-GO_AD_AB-Unnamed_104
Genes (53): ABHD14B, ACTN4, ACTR3, ANXA6, APC, APEX1, AQP3, ATP10A, CASQ1, CD14, CDK5RAP1, CHRNA10, DSG1, DYRK1B, EEF1A2, EPS8L1, FOS, FPR2, GLE1, GNAI1, H2AC25, HP, HSPH1, IHO1, KDM4B, KIF18A, NID1, NUP43, PARK7, PIK3R1, PMEPA1, PPARG, PRKCB, PYCARD, QTRT2, RAC1, REM2, RET, RGS14, RILP, RPL11, SKOR2, SMO, SNX19, SRSF1, SRSF11, STXBP1, SWAP70, SYNCRIP, TRIM5, TRMT10A, TRMT61A, ZP3

Column: NIHMS1554664-supplement-Sup_DataSet_4.xlsx-GO_AD_AB-Unnamed_105
Genes (53): ACADM, ACSL1, ALKBH3, ARPC1B, BIN3, CDC25B, CHAD, CKB, DLG4, DLL4, DNAI1, DTNA, E2F1, EPC1, F13B, FARS2, GNAZ, HNRNPA1, HPCA, ID3, ISLR2, ITGB6, KCNA5, KCNMB3, KYNU, METTL16, NFKBIA, NKX2-5, NOD2, NUMB, OCA2, OPRD1, PARP1, PIAS4, PIK3CD, PRKAA1, PRKCE, PTK2B, RAB15, RAN, RUVBL1, SCGB2A1, SND1, SRC, STK38L, STOX1, TEX14, TGS1, TLR2, UBA52, UBQLN1, VPS37C, ZEB2

Column: NIHMS1554664-supplement-Sup_DataSet_4.xlsx-GO_AD_AB-Unnamed_106
Genes (53): ALDH1A2, APH1A, ARGLU1, CACNG6, CALM2, CDKAL1, CNOT1, CTNNB1, DPAGT1, EFL1, EMC4, FGA, GJA1, GPSM2, H3C13, HIF1AN, HORMAD2, INPP5K, ITGA4, ITGAV, JUNB, MAP1A, MAP1S, MAP3K2, MCL1, MYC, MYO5A, NCAPH, NFATC4, NFKBID, NSG1, NSUN5, PAEP, PCYOX1, PEG10, PPM1N, PRPF3, RASSF2, RIN2, RSL24D1, SACK1D, SERPINF1, SNX14, SPG11, SRSF1, TEC, TIRAP, TMPO, TRIM62, TRUB2, TUBA1B, ZNF830, ZNF85
